Source: Rummagene, which extracts columns of genes from supplementary tables. Genes are given as human symbols even where the study used another organism, and not in the table's order.

Genes (5): ATP5PF F2 F3 F5 F7
Column: main.nxml--Fosmid_osmid_no
Caption: proteins from eight candidate ORFs identified in the DNA sequence of fosmid “hits” (see **Table 1**)  Enzyme candidates identified from functional screening with 4MU-β-GlcNAc-6-PCPutative phosphate-active enzymesF1F2F3F4F5Putative glycoside hydrolasesF6F7

Paper: PMC10704324
